Paper: PMC6698916
Source: Rummagene, which extracts columns of genes from supplementary tables. Genes are given as human symbols even where the study used another organism, and not in the table's order.

Column: v1.xml-Extended_Data_Table_1-Primers_for_Real_Time_RT-PCR
Genes (23): SLC25A15 MRPL10 TIMM8B SLC25A22 ATP5MC1 COX15 UQCRC1 ATP5PF PDK4 NDUFB6 BACH1 PDK3 NDUFA9 PDK1 NDUFS7 UCP3 PDHA1 PDHB PDHX COX18 TIMM17A PDK2 ATP5F1D
